Source: Rummagene, which extracts columns of genes from supplementary tables. Genes are given as human symbols even where the study used another organism, and not in the table's order.

Genes (22): APOLD1, CCDC69, DDX19A, FOSL2, GSDMC, MBP, MID1IP1, MUC5AC, PFKFB3, PLXNA3, PSCA, PTGS2, RCSD1, RFFL, SAMD9, SERPINB4, SLC45A4, SRPX2, STAG2, TMC5, ZNF530, ZSWIM1
Column: mmc2.xlsx-CS-HBE_VS_HBE_hyper_up-geneId
Caption: and the mRNA levels were lower (Figure 3G). The specific gene list is in **Table S4**  Table S4. List of diffpeaks and differential transcripts

Genes (51): AIF1L, ARL2BP, C3orf62, CDH2, CDK2AP2, CDKN3, CENPN, CHRNB1, COMMD6, COPS4, CPA4, CSGALNACT1, CYP51A1, DDX47, DIO2, DUSP3, EXO1, FAM110A, FAM217B, FAM220A, FHL2, GLO1, GORASP1, H2AZ1, HACD2, HSBP1L1, JMJD4, KANK4, KIN, LRR1, MARCHF8, MT1X, PMEPA1, PPIL3, RBIS, RPL22L1, RWDD1, SELENOF, SLC27A2, SLC39A10, SUMO3, TOMM5, TPM1, TPMT, TRNT1, TYW2, VDR, WIPF1, ZBTB4, ZNF398, ZSCAN16
Column: mmc2.xlsx-CS-HBE_VS_HBE_hyper_down-geneId
Caption: and the mRNA levels were lower (Figure 3G). The specific gene list is in **Table S4**  Table S4. List of diffpeaks and differential transcripts

Genes (5): ANKRD23, B3GNT7, DDX19A, GPRC5C, GUCD1
Column: mmc2.xlsx-CS-HBE_VS_HBE_hypo_up-geneId
Caption: and the mRNA levels were lower (Figure 3G). The specific gene list is in **Table S4**  Table S4. List of diffpeaks and differential transcripts

Genes (296): ABCC5, ACBD5, ACSL4, ADARB1, ADCY9, AFAP1, ALAS1, AMMECR1L, ANKRD11, ANKRD40, ANTXR1, APOOL, APPL1, ARHGAP21, ASMTL, ASNS, ASPH, ATF7, ATP2B1, ATP5IF1, ATRX, BACE2, BAZ1A, BLMH, BPNT2, BRD4, BRPF1, BTBD3, C6orf89, C8orf33, CA5B, CCL5, CCPG1, CD55, CD59, CD83, CDIP1, CDKN2A, CDT1, CGGBP1, CHCHD7, CHMP2B, CHSY1, CLIC4, CLMP, CLN3, COL12A1, COL1A1, CRIP1, CRTC3, CSNK2A1, CTNNAL1, CTPS1, CUL4A, CXCR4, CYB5D1, CYBA, DCLK2, DDX1, DECR2, DENND4B, DHRS4, DISP1, DLX3, DMD, DNAJC1, DPYSL2, DTL, DTX3, DUSP16, DYNLT3, EEIG2, ELP2, ELP5, EPB41, EPRS1, ETFDH, FAM177A1, FBN1, FBN2, FBRSL1, FBXO2, FERMT2, FMNL2, FNTA, GAL, GAS1, GDA, GINS1, GLMP, GLP2R, GOLGA3, GPATCH3, GPATCH4, GRIPAP1, H2BC21, HERPUD1, HSDL2, ID2, IDH3B, IFI27, IFIT2, IFRD1, IGF2BP3, INSIG1, IREB2, ISG20, ITGA5, JADE1, JRK, KANK1, KAZALD1, KCTD15, KIF21A, KIF5B, KLF13, KLF4, KMT5A, KRR1, KTN1, LACTB, LBR, LDOC1, LMAN1, LPIN1, LPIN2, LRRC47, LURAP1L, LY6K, MALT1, MAP7, MCM4, MCOLN1, MCTP2, MED8, MFAP5, MGA, MICA, MICB, MMP24, MOCOS, MON1A, MOSPD1, MPV17L2, MRTO4, MSH2, MSH6, MST1R, MTHFD2, MTOR, MYADM, MYPN, NCOA7, NEDD4, NFIL3, NFX1, NHERF2, NNMT, NOP56, NPNT, NR2F1, NSFL1C, NUCB2, NUDC, NUP98, NVL, OAS1, OGFRL1, OSBPL5, PAM, PAN2, PAPSS2, PARVB, PDHA1, PDZK1IP1, PEG10, PFDN5, PGK1, PHACTR4, PITX2, PLAA, PLCXD1, PLPP2, POLR1E, PPARG, PPHLN1, PPM1H, PPP1R15B, PPP1R3C, PPP2R2A, PRADC1, PRDM1, PRMT7, PRR5L, PRSS23, PRXL2A, PSCA, PTP4A2, PXDN, PYCR2, RAB24, RABGGTA, RAPGEF2, RARRES2, RASA3, RCAN1, RHOB, RIMKLB, RIOK1, RNF24, RNF43, ROCK2, RPRD1A, RRBP1, RTL8B, SAP130, SCD, SDCBP, SEC11C, SEC14L1, SEC23B, SENP1, SERPINE2, SFMBT1, SGK1, SGPP1, SH2D4A, SLC1A4, SLC23A2, SLC25A13, SLC25A19, SLC38A1, SLC39A8, SLC66A1, SLCO4A1, SLF1, SLFN5, SMARCD1, SMC3, SORBS2, SOX12, SPIN1, SPSB1, ST3GAL4, STAG2, STAM, STK26, STS, STX2, SUPV3L1, SYDE1, TBC1D30, TBP, TBX3, TCEA1, TENT5A, TENT5B, TEX2, TFPI, THEM4, TINCR, TMCO4, TMEM106C, TOR2A, TP53BP2, TRABD2A, TRMT2A, TRMT6, TSPYL2, TTC13, TTC39C, UBAP2L, UBE4B, UBR4, UGP2, USE1, USP18, USP48, UTP18, VCL, VGLL3, VIM, VPS33A, WARS1, WDR44, WFDC1, WHRN, WNK1, XPOT, YTHDF3, ZC3HAV1, ZMAT3, ZNF638, ZRANB2, ZSWIM8, ZXDB
Column: mmc2.xlsx-T-HBE_VS_HBE_hyper_up-geneId
Caption: and the mRNA levels were lower (Figure 3G). The specific gene list is in **Table S4**  Table S4. List of diffpeaks and differential transcripts

Genes (196): A4GALT, ABRACL, ADAMTSL4, ADCY7, ADD3, ADGRG1, AFTPH, AGFG1, AHNAK, AIF1L, AJUBA, AMACR, ANKMY1, ANKRD13A, ANXA8, ANXA8L1, AP1M2, ARHGAP35, ARHGEF35, ARPIN, ASB1, ATF3, ATF7IP, BAX, BCL2L11, BSCL2, C1R, C1orf74, C2CD3, CABLES2, CALM3, CAPN1, CAV1, CCDC127, CD47, CD82, CDC25C, CDC42EP3, CDCA5, CEBPB, CKAP2, CLDN1, CLDND1, CNNM4, COXFA4, CPT2, CREG1, CRKL, CSTPP1, CTDSPL, CTNNB1, CTNND1, CYP51A1, DCAF7, DCTD, DDAH1, DDR1, DERL1, DMKN, DMTN, DPM1, DSG2, DTX4, DYNLL2, EFHD2, EFR3A, EGFL7, EHBP1, EIF3F, EIF3H, ELF3, ELOVL6, EMP2, ERBB2, ETS2, EXT1, F11R, FADS2, FAM110A, FAM220A, FBLIM1, FN3K, FRMD8, FZD6, GALNT1, GLI3, GOLM2, GOLPH3L, GPRC5A, GSTK1, HEBP2, HERPUD2, HIPK3, HM13, HMGXB4, HSD17B12, IDH1, IDS, IFI27L2, INTS12, IRF1, ITM2B, JPH2, KIAA0040, KMT2C, LCN2, MAPRE1, MGST1, MID1, MKI67, MON1B, MPZL2, MRM2, MRPL13, MRPS33, MSANTD2, MT1X, MTERF4, MVP, NEDD9, NET1, NT5E, OAT, OLR1, OTUB1, OVOL2, PARS2, PDE6D, PDPR, PIGG, PLEKHF2, PLS3, POLD4, POLH, POLR1D, PRRG4, PSME2, PYGL, RABGAP1, RBM47, RNF139, RNF141, RNF145, RNF185, RPL22L1, RTCA, RTKN, RUNX1, SAT1, SCD5, SCLY, SDC1, SELENON, SELENOW, SERPINB1, SH3BP1, SLC25A12, SLC35D2, SLC48A1, SLC75A1, ST14, STIMATE, STK24, STK39, STOM, STXBP2, TACSTD2, TBC1D22A, TBC1D5, TCF20, TFAP2C, TGOLN2, THAP12, TINAGL1, TJP2, TM9SF2, TMEM139, TMEM205, TMEM54, TMEM9B, TNS4, TRIB1, TRIM5, TRPT1, TSPAN1, TTI1, UBE2C, UBE2F, UQCR11, WIPF2, WNT7B, ZBTB4, ZDHHC4, ZNF398, ZNF408, ZNF655
Column: mmc2.xlsx-T-HBE_VS_HBE_hyper_down-geneId
Caption: and the mRNA levels were lower (Figure 3G). The specific gene list is in **Table S4**  Table S4. List of diffpeaks and differential transcripts

Genes (129): AARS1, AFAP1, ALAS1, ALDH9A1, ALPP, ANKRD13B, ASNS, ATF5, ATP6V0A1, ATP6V1E1, AURKAIP1, CD320, CDC25B, CDK4, CDKN1C, CDKN2C, CDT1, CEP104, CHMP2B, CITED4, CKAP4, CKLF, COL12A1, CRTC3, CTPS1, CTSL, CXXC1, CYB5D1, DDRGK1, DHRS11, EMC1, ENDOG, ENO3, ESYT1, ETFDH, FAM177A1, FBXO2, FDPS, FHIP1A, FNTA, FTSJ1, GADD45GIP1, GALE, GLP2R, GRPEL2, H1-2, HERPUD1, HMG20B, HSDL2, HSPB8, IFI6, IMPA2, INTS7, KANK2, KCNAB2, KIF13A, KLF13, KMT5A, LAS1L, LMO4, MAGED2, MED8, MELTF, MPV17L2, MTARC1, MXRA7, MYDGF, MYG1, NKAP, NOSIP, NUDC, NUPR1, OGDH, P3H1, P3H4, PAN2, PCK2, PEX14, PGAP2, PHGDH, PIEZO1, PIM1, PLAUR, PNMA1, PPHLN1, PPP1R15B, PQBP1, PRDX4, PRMT7, PRR5L, PSCA, PSMD9, PTGES3, PYCR1, RAB2A, RABGGTA, RARA, RCAN1, RIMKLB, RMDN3, RUFY1, RXYLT1, SCARB1, SDHB, SEC23B, SLC43A3, SNRPB, SPATS2, SWI5, SYNC, TACC1, TFE3, TIMP2, TINCR, TMEM214, TMEM97, TOR2A, TPRA1, UGP2, UNC13B, UROD, USE1, VARS1, VPS33A, VPS45, WDR45, XRN2, ZC3HAV1, ZRANB2
Column: mmc2.xlsx-T-HBE_VS_HBE_hypo_up-geneId
Caption: and the mRNA levels were lower (Figure 3G). The specific gene list is in **Table S4**  Table S4. List of diffpeaks and differential transcripts

Genes (162): ACOX3, ACTG2, AGPAT3, AIG1, ALDH2, ALDH7A1, ANKMY1, AP1M2, AP1S3, ARMC9, ARPC2, ATF7IP, B3GNT3, BCL2L2, BMPR2, BSCL2, BTG2, C1orf116, C1orf198, C2CD3, CADM4, CD74, CD82, CDC42EP5, CDH5, CGN, CKMT1B, CLDN4, CNNM4, CNOT12, CNPPD1, CORO2A, CPA4, CRACR2B, CREG1, CTDSPL, DCBLD2, DDB2, DENND2D, DEPP1, DIPK1B, DLG5, DTX2, ECHDC2, EFEMP1, EPHB2, ERBB3, F2RL1, FAH, FAT1, FBP1, FBXO41, FDXR, FRMD8, FXYD3, FZD6, GAA, GDF11, GLUL, GNA12, GPC1, HCAR2, HIP1, HOOK2, HS6ST1, IDS, IFFO2, IFT52, IGFBP7, INCENP, IRF6, ITGA6, ITPKC, KCNS3, KCTD11, KDM5B, KLK5, KRT13, KRT19, KRT86, LRP10, MAD1L1, MARK4, MDK, MID1, MIOS, MOB2, MON1B, MREG, MT1E, MTCL2, MUC20, MYD88, MYH10, NADSYN1, NAGA, NEDD9, NSMF, NT5E, PANX1, PAQR7, PARP10, PCTP, PDPR, PLD2, PRKAR1B, PRSS8, PSD4, PSMB10, PSMB8, PSMB9, RAB25, RAB3D, RALGDS, RBM23, RBP1, RHPN1, RUNX1, S100A2, S100A9, SCPEP1, SEMA4A, SEPTIN8, SIRPA, SIX1, SLC20A2, SMARCD3, SNN, SNX21, SORT1, SOWAHC, SOX15, SPINT1, SRGN, SRPX2, STARD10, STEAP4, STK39, SYNGR1, SYT7, TAGLN, TBC1D1, TBC1D2, TDRD7, THEM6, TIGAR, TJP2, TMEM102, TMEM238, TMEM98, TNNT1, TRPT1, TTC9, UPK2, WDR91, WIPF2, ZC3H12A, ZFP36, ZFP64, ZMYND8, ZNF581, ZNF586
Column: mmc2.xlsx-T-HBE_VS_HBE_hypo_down-geneId
Caption: and the mRNA levels were lower (Figure 3G). The specific gene list is in **Table S4**  Table S4. List of diffpeaks and differential transcripts

Paper: PMC7806951
